Paper: PMC9265395
Gene lists read by software from the paper's tables and supplementary files (Rummagene). Names were converted to human gene symbols, whatever the organism studied; row order is not kept.

Column: cancers-14-03270.nxml--Partner_Proteins
Caption: the proteins, including PHD3 [28,29,30,31,32]. Representative binding partners of KDM5 proteins are shown in **Table 1**  Representative binding partners of KDM5 proteinsHDAC1/HDAC2LSD1SIN3BEMSYEZH2/SUZ12G9aRESTRBP-JpRbKLF10SETDB1ZMYND8MYCCCNT2/CDK9CCNT1/CDK9ERRARARCLOCK/BMAL1
Genes (11): KDM1A, RB1, AR, REST, SETDB1, EMSY, RBPJ, MYC, SIN3B, ZMYND8, KLF10
